Paper: PMC12611787 (part 6 of 14)
Source: Rummagene, which extracts columns of genes from supplementary tables. Genes are given as human symbols even where the study used another organism, and not in the table's order.

Column: 41587_2024_2512_MOESM4_ESM.xlsx-B3_RNAbind-external_gene_name
Genes (1478): A1CF, AARS1, AARS2, ABCB7, ABCE1, ABCF1, ABCF2, ABHD12, ABITRAM, ACAA1, ACAD9, ACADL, ACADM, ACADS, ACAN, ACLY, ACO1, ACO2, ACOT9, ACSL3, ACTA2, ACTN3, ACTR3, ADAD1, ADAD2, ADARB1, ADARB2, ADAT1, ADD1, ADD3, ADGRV1, ADISSP, AEN, AFG2A, AFG3L2, AGAP1, AGO1, AGO2, AGO3, AGO4, AHCYL1, AHCYL2, AHNAK, AHNAK2, AIMP1, AK4, ALDH2, ALDH6A1, ALG13, ALKBH1, ALKBH5, AMMECR1, AMN, AMT, ANAPC1, ANG, ANGEL1, ANGEL2, ANKRD17, ANLN, ANP32B, ANXA1, ANXA11, ANXA2, ANXA6, ANXA7, AP1B1, AP2A2, AP2M1, API5, APOL2, ARB2A, ARCN1, ARF5, ARFGEF1, ARGLU1, ARHGDIA, ARHGDIB, ARHGEF1, ARHGEF12, ARMCX2, ARPC1B, ARPC3, ARPC4, ARPP19, ASCC1, ATIC, ATOX1, ATP13A1, ATP5F1A, ATP5F1B, ATP5F1C, ATP5ME, ATP5MF, ATP5PB, ATP5PO, ATP6V0A1, ATP6V1A, ATXN1, ATXN1L, ATXN2L, AUH, AZGP1, BAG3, BCL2L2-PABPN1, BCLAF3, BICC1, BIN1, BLVRB, BMS1, BOLA1, BRIX1, BSG, BTF3L4, BYSL, BZW1, BZW2, C11orf58, C11orf68, C11orf98, C12orf43, C1orf35, C1orf52, C2CD5, C2orf68, C5orf24, C9orf78, CA2, CADM1, CALD1, CALR, CANX, CAPG, CAPN5, CAPRIN1, CAPRIN2, CAPZB, CARS1, CASC3, CAVIN1, CAVIN2, CCDC12, CCDC124, CCDC137, CCDC43, CCDC47, CCDC50, CCDC9, CCNL1, CCNT2, CCT2, CCT3, CCT5, CCT6A, CD2BP2, CDC40, CDC42EP4, CDK11B, CDK12, CDK13, CDKN2AIP, CDV3, CELF2, CELF4, CELF5, CELF6, CENATAC, CEP152, CEP192, CFDP1, CFL1, CHERP, CHGA, CHORDC1, CIRBP, CISD1, CISD2, CKAP4, CKAP5, CKMT1A, CLASP1, CLASP2, CLIC1, CLPX, CLTB, CLTC, CMAS, CMSS1, CNDP2, CNN1, CNN3, CNOT1, CNOT6L, CNP, COBL, COIL, COPA, CORO1B, COX4I1, COX6B1, COXFA4, CPEB2, CPEB3, CPEB4, CPSF1, CPSF2, CPSF3, CPSF6, CPSF7, CPT2, CRYAB, CRYZ, CS, CSE1L, CSTB, CSTF1, CSTF2, CSTF2T, CSTF3, CTIF, CTTN, CTU1, CTU2, CWC15, CWC22, CWF19L2, CYB5B, CYB5R3, CYC1, CYCS, CYFIP1, CYTH2, DAP3, DARS1, DAZAP1, DBR1, DCAF13, DCAF7, DCAKD, DCP2, DCPS, DECR1, DENR, DERL2, DES, DGCR8, DHCR24, DHFR, DIMT1, DIS3, DIS3L, DIS3L2, DKC1, DLD, DMAC2, DNAJA1, DNAJB12, DNAJC13, DNAJC17, DNAJC8, DNAJC9, DND1, DNM2, DNTTIP2, DOCK7, DPPA5, DPYSL2, DRG1, DRG2, DROSHA, DSP, DST, DTD2, DUS2, DUS3L, DUSP11, DUT, DYNC1H1, DYNC1I2, DYNC1LI2, EARS2, EBNA1BP2, ECHS1, ECI1, EDC4, EEF1A1, EEF1A2, EEF1B2, EEF1G, EEFSEC, EFHD2, EFL1, EFTUD2, EHD1, EIF1, EIF1AD, EIF1AX, EIF1B, EIF2A, EIF2B1, EIF2B2, EIF2B3, EIF2B4, EIF2B5, EIF2D, EIF2S1, EIF2S2, EIF2S3, EIF3A, EIF3B, EIF3D, EIF3F, EIF3G, EIF3H, EIF3I, EIF3K, EIF3L, EIF3M, EIF4E3, EIF4ENIF1, EIF4G1, EIF4G3, EIF4H, EIF5, EIF5A, EIF5A2, EIF5B, ELAC1, ELAC2, ELAVL2, ELOF1, EMC1, EMD, ENDOG, ENDOU, ENDOV, ENOX1, EPB41L2, EPHB3, EPRS1, EPS15L1, ERAL1, ERGIC1, ERI2, ERI3, ERN1, ERN2, ERP29, ESF1, ESRP1, ESRP2, ESYT1, ETF1, ETFA, ETFB, EXD1, EXD2, EXO1, EXOG, EXOSC1, EXOSC2, EXOSC3, EXOSC4, EXOSC5, EXOSC6, EXOSC7, EXOSC8, EXOSC9, EZR, FABP5, FADS2, FAM120A, FAM120C, FAM133B, FAM193A, FAM32A, FAM50A, FARS2, FARSA, FARSB, FASTKD2, FASTKD4, FASTKD5, FAU, FBLL1, FBN1, FECH, FIP1L1, FKBP15, FKBP3, FMC1-LUC7L2, FNDC3B, FRG1, FYTTD1, G3BP1, GALNT1, GANAB, GAR1, GAS2, GATM, GCLM, GCN1, GDI2, GEMIN4, GEMIN5, GFM1, GFM2, GIGYF1, GIGYF2, GLG1, GLUD1, GNE, GNL2, GNL3, GNL3L, GOLPH3L, GOT2, GPATCH1, GPATCH4, GPHN, GPI, GPKOW, GPS1, GRB7, GRN, GRSF1, GRWD1, GTPBP2, GTPBP4, GUF1, HABP4, HADHA, HADHB, HAPLN1, HAUS6, HBS1L, HDLBP, HEATR1, HEATR6, HECA, HECTD1, HENMT1, HEXIM2, HIBADH, HINT1, HIP1, HMCES, HMMR, HNRNPA3, HNRNPDL, HNRNPF, HNRNPH1, HNRNPH2, HNRNPH3, HNRNPL, HNRNPLL, HNRNPM, HNRNPR, HNRNPUL2, HSD17B10, HSD17B4, HSD17B8, HSDL2, HSPA5, HSPA9, HSPBP1, HSPD1, HSPE1, HSPG2, HSPH1, HTATSF1, HYOU1, IARS1, IARS2, IBA57, IBTK, ICE1, ICE2, IDH1, IDH2, IDH3A, IDO1, IFIT1B, IGF2BP1, IGF2BP2, IGF2BP3, IGF2R, IK, IMMT, IMP3, IMP4, IMPDH2, INTS10, INTS3, INTS7, INTS9, IPO5, IPO7, IQGAP1, IREB2, ISG15, ISG20, ISG20L2, ISY1-RAB43, JAKMIP1, JPT1, JPT2, KARS1, KHDC1, KHDC1L, KHDC3L, KHDC4, KHDRBS1, KHDRBS2, KHDRBS3, KHNYN, KIAA0232, KIAA1217, KIF14, KIF1B, KIF1C, KIF20B, KIF5C, KNOP1, KNSTRN, KPNA2, KPNB1, KRI1, KRR1, KRT76, KRT8, KTN1, L1TD1, LACTB2, LAMP1, LARP1B, LARP4, LARP4B, LARP6, LARP7, LASP1, LCP1, LDB3, LENG8, LGALS1, LGALS3, LIN7C, LLPH, LMAN2, LMF2, LONP1, LRP1, LRRC47, LRRC59, LSG1, LSM10, LSM11, LSM14B, LSM3, LSM4, LSM5, LSM8, LTV1, LUC7L, LUC7L3, LUZP1, MACF1, MACO1, MAD1L1, MAGEE1, MAGOH, MAK16, MANF, MAP1B, MAP4, MAP4K5, MAPRE1, MARCKS, MARF1, MARS2, MAT1A, MAT2A, MATN1, MBNL1, MBNL3, MCAM, MCAT, MCRIP2, MCTS1, MDH2, MDN1, MEPCE, METAP1, METAP2, METTL1, METTL14, METTL16, MEX3A, MEX3B, MEX3C, MFAP1, MFGE8, MICOS13, MIF, MIF4GD, MKI67, MKRN2, MLEC, MMGT1, MOCS3, MOGS, MPG, MPHOSPH6, MRM1, MRM3, MRPL1, MRPL10, MRPL11, MRPL12, MRPL13, MRPL15, MRPL16, MRPL18, MRPL19, MRPL2, MRPL20, MRPL21, MRPL22, MRPL23, MRPL32, MRPL37, MRPL4, MRPL41, MRPL44, MRPL45, MRPL48, MRPL50, MRPL53, MRPL57, MRPL58, MRPL9, MRPS10, MRPS11, MRPS15, MRPS16, MRPS17, MRPS18C, MRPS2, MRPS23, MRPS25, MRPS27, MRPS30, MRPS31, MRPS35, MRPS5, MRPS6, MRPS7, MRPS9, MRRF, MRTO4, MSI1, MSI2, MSN, MSR1, MT1F, MTBP, MTHFD1L, MTHFD2, MTHFSD, MTIF2, MTIF3, MTPAP, MTRES1, MTRF1, MTRF1L, MTRFR, MVK, MYADM, MYBPC3, MYH10, MYH4, MYH6, MYH9, MYL12A, MYL4, MYL6, MYO18A, MYO5A, MYOF, MYOM1, N4BP1, N4BP2, NACA, NAF1, NANOS2, NANOS3, NCBP1, NCBP3, NCEH1, NCKAP1, NCLN, NDC1, NDRG2, NDRG4, NDUFA10, NDUFA12, NDUFA6, NDUFA7, NDUFA9, NDUFS1, NDUFS3, NDUFV3, NEDD4, NELFCD, NELFE, NEMF, NES, NGRN, NHP2, NIP7, NKAP, NMD3, NME1, NMT1, NNT, NOA1, NOB1, NOC3L, NOCT, NOL10, NOL11, NOL12, NOL7, NOL8, NOL9, NOM1, NOMO1, NOP10, NOP14, NOP16, NOP53, NOP56, NOP58, NOP9, NOSIP, NPM3, NSA2, NSFL1C, NSRP1, NT5DC2, NTNG2, NTPCR, NUCLEOLIN, NUDC, NUDT1, NUDT16, NUDT16L1, NUDT21, NUDT4, NUDT5, NUDT7, NUP155, NUP160, NUP205, NUP210, NUP50, NUP54, NUP85, NUP88, NUP93, NUSAP1, NVL, NXF1, NXF3, OAS1, OAS2, OAS3, OASL, OBSCN, OBSL1, OCIAD1, ODF2, OGDH, OLA1, OOEP, OR11H1, OR12D2, OR12D3, OR13C4, OR13C9, OR1B1, OR1E2, OR1I1, OR1J1, OR1L4, OR1S1, OR2AG1, OR2B6, OR2L8, OR2T11, OR4C16, OR4D1, OR51F1, OR52R1, OR5D13, OR5L1, OR7A10, OR7C2, OR8B3, OR8B4, OR8D2, OR8K3, OR8S1, OR8U3, ORC3, OTUD4, OXCT1, P4HB, PABPC1, PABPC1L, PABPC4, PABPC4L, PABPC5, PABPN1L, PACSIN2, PAFAH1B1, PAIP1, PAIP2, PAIP2B, PAK1IP1, PAN2, PAN3, PAPOLA, PAPOLB, PAPOLG, PARN, PATL1, PATL2, PCED1B, PCF11, PCID2, PCLAF, PCNP, PCP4, PDAP1, PDCD11, PDCD4, PDCD6, PDCD6IP, PDE12, PDIA3, PDIA4, PDIA6, PDK3, PDLIM3, PDXDC1, PEBP1, PECAM1, PELO, PELP1, PGRMC2, PHAX, PHGDH, PICALM, PIGS, PITPNA, PITRM1, PIWIL1, PIWIL2, PIWIL4, PKM, PKP1, PKP2, PLD6, PLEC, PNISR, PNKP, PNLDC1, PNN, PNO1, PNPT1, POGLUT1, POLDIP3, POLL, POLR1A, POLR1E, POLR1F, POLR2E, POLR2G, POLR2J, POLR3H, POLRMT, POP1, POP4, POP5, PPAN, PPFIBP1, PPIA, PPIC, PPID, PPIE, PPIG, PPIL4, PPP1R8, PPP1R9B, PPWD1, PRC1, PRCC, PRDX1, PRDX4, PRDX6, PRKCSH, PRKRA, PRKRIP1, PRORP, PRP4K, PRPF19, PRPF3, PRPF38A, PRPF38B, PRPF4, PRPF40A, PRR3, PRRC2A, PRRC2B, PRRC2C, PRSS1, PSAP, PSMA5, PSMD4, PSTK, PTBP1, PTBP2, PTBP3, PTCD1, PTCD2, PTCD3, PTDSS1, PTGES3, PTMS, PTRH2, PUF60, PUM1, PUM2, PUM3, PUS1, PUS10, PUS3, PUS7, PUS7L, PUSL1, PWP1, PYCR2, PYGB, PYGM, PYM1, QKI, R3HCC1L, R3HDM1, R3HDM2, RAB11A, RAB2B, RAB6A, RAB7A, RACK1, RAD21, RAD51AP1, RAE1, RALYL, RAMAC, RAN, RANBP1, RANBP10, RANGAP1, RAP1GAP2, RARS1, RAVER1, RAVER2, RBBP6, RBFOX1, RBFOX3, RBM11, RBM12, RBM12B, RBM15, RBM15B, RBM17, RBM18, RBM19, RBM20, RBM22, RBM24, RBM25, RBM26, RBM27, RBM28, RBM3, RBM33, RBM34, RBM38, RBM39, RBM4, RBM41, RBM42, RBM43, RBM44, RBM45, RBM46, RBM47, RBM4B, RBM8A, RBMS1, RBMS2, RBMS3, RBMX, RBMX2, RBMXL2, RBMY1B, RBPMS2, RCC1L, RCC2, RDM1, RDX, RER1, REXO2, REXO5, RFC3, RFTN1, RIDA, RIOK3, RNASE1, RNASE12, RNASE4, RNASE6, RNASE9, RNASEH1, RNASEH2A, RNASEH2B, RNASEK, RNASEL, RNASET2, RNF213, RNF214, RNMT, RNPC3, RNPEP, RNPS1, RPF1, RPF2, RPL10, RPL10A, RPL10L, RPL11, RPL12, RPL13, RPL13A, RPL14, RPL15, RPL17-C18orf32, RPL18, RPL18A, RPL19, RPL21, RPL22, RPL22L1, RPL23, RPL26, RPL27, RPL28, RPL3, RPL30, RPL31, RPL32, RPL34, RPL35, RPL36, RPL36A, RPL37, RPL37A, RPL38, RPL4, RPL5, RPL6, RPL7A, RPL8, RPLP0, RPLP2, RPN1, RPN2, RPP14, RPP21, RPP30, RPP38, RPP40, RPRD1B, RPRD2, RPS10, RPS11, RPS12, RPS13, RPS14, RPS15, RPS15A, RPS17, RPS18, RPS19, RPS2, RPS20, RPS21, RPS23, RPS24, RPS25, RPS26, RPS28, RPS5, RPS7, RPS8, RPS9, RPSA, RPUSD1, RPUSD2, RPUSD3, RPUSD4, RRBP1, RRP1, RRP12, RRP15, RRP36, RRP7A, RRP9, RRS1, RSL1D1, RSL24D1, RSRC2, RTCA, RTCB, RTN4, RTP4, S100A11, SAMD4A, SAMHD1, SARS2, SART1, SBDS, SCAF1, SCAF11, SCAF4, SCAF8, SCFD1, SCP2, SCYL1, SDAD1, SDC4, SDE2, SDHA, SDHC, SEC22B, SEC24C, SEC31A, SEC61A1, SEC61B, SEC62, SEC63, SECISBP2, SECISBP2L, SEPSECS, SEPTIN11, SERBP1, SERPINB5, SERPINB8, SERPINH1, SF3A1, SF3A2, SF3A3, SF3B2, SF3B4, SF3B5, SF3B6, SFI1, SFN, SFSWAP, SH3BGRL, SH3KBP1, SHFL, SHMT1, SHMT2, SHOC2, SIDT1, SIDT2, SINHCAF, SLC25A11, SLC25A20, SLC25A3, SLC27A4, SLC2A3, SLC3A2, SLC4A1AP, SLC4A2, SLC75A1, SLFN14, SLIRP, SLPI, SLTM, SLU7, SLX9, SMCHD1, SMG1, SMG5, SMG7, SMOC1, SMU1, SNCG, SNIP1, SNRNP35, SNRNP70, SNRPA, SNRPA1, SNRPB2, SNRPC, SNTB1, SNU13, SNUPN, SOD1, SORL1, SPAG7, SPAG9, SPATS2, SPATS2L, SPCS2, SPECC1L, SPOUT1, SPTAN1, SPTBN1, SRBD1, SREK1, SRFBP1, SRP14, SRP19, SRP54, SRP68, SRP72, SRP9, SRPK1, SRPK2, SRPRA, SRRM1, SRRM2, SRRM3, SRRM4, SRRT, SRSF1, SRSF10, SRSF11, SRSF12, SRSF3, SRSF4, SRSF5, SRSF6, SRSF7, SRSF9, SSBP1, SSR1, SSU72, ST13, STAP1, STAU1, STAU2, STIP1, STOML2, STRAP, STRBP, STXBP5, SUCLG1, SUGP1, SUGP2, SUN1, SURF2, SURF6, SWAP70, SWT1, SYF2, SYNCRIP, SYNPO, SYNPO2, TACO1, TAGLN, TAGLN2, TARBP1, TARBP2, TARS1, TARS2, TATDN2, TBCA, TBL2, TBL3, TCEAL5, TCEAL6, TCOF1, TEFM, TELO2, TENT4B, TENT5C, TEX10, TEX19, TEX2, TFIP11, TGM2, THOC1, THOC2, THOC3, THOC5, THOC6, THOC7, THOP1, THUMPD1, THUMPD2, THUMPD3, TIA1, TIAL1, TIMM8B, TIMM9, TJP1, TJP2, TKT, TLR7, TLR8, TMA16, TMA7, TMCO1, TMED10, TMED9, TMEM167A, TMEM209, TMEM214, TMX2, TNPO1, TNPO2, TNPO3, TNRC6B, TNRC6C, TNS1, TOGARAM1, TOP2A, TOP3B, TOR1AIP1, TPD52L2, TPI1, TPM1, TPPP, TPPP3, TPRN, TPT1, TPX2, TRA2A, TRA2B, TRAP1, TRIM2, TRIR, TRMO, TRMT10A, TRMT10B, TRMT10C, TRMT2A, TRMU, TRNAU1AP, TRNT1, TRUB1, TRUB2, TSEN15, TSEN2, TSEN34, TSEN54, TSFM, TSLIG3A, TSLIG3B, TSN, TSNAX, TSR1, TST, TTC3, TUBA1B, TUBA1C, TUBA3D, TUBB, TUBB4B, TUBG1, TUFM, TUT1, TWF1, TWF2, TXLNA, TXN, TXNL1, TYMS, TYW5, U2AF1, U2AF1L4, U2AF2, U2SURP, UBAP2, UBAP2L, UBE2D1, UBL4A, UBXN8, UHMK1, UMPS, UNC45B, UNC50, UNK, UNKL, UPF2, UPF3A, UPF3B, UQCRC1, UQCRC2, URB1, URB2, USB1, USO1, USP10, USP14, USP24, USP36, USP42, USP5, USP54, USP9X, UTP11, UTP14A, UTP15, UTP18, UTP20, UTP23, UTP25, UTP4, UTP6, VAPA, VAPB, VARS1, VCL, VCP, VIM, VIRMA, VMA22, VPS11, VPS35, VPS4B, VPS52, VWA5A, WAPL, WASHC5, WBP11, WDR1, WDR3, WDR36, WDR46, WDR74, WDR75, WDR83, WRAP53, XAB2, XPNPEP3, XPO1, XPO5, XPOT, XRN1, XTBD1, YARS1, YARS2, YBEY, YES1, YME1L1, YRDC, YTHDC1, YTHDF1, YTHDF2, YTHDF3, ZC3H11D

Column: 41587_2024_2512_MOESM4_ESM.xlsx-B4_nucleus-ensembl_gene_id
Genes (1715): AAAS, AAGAB, AARSD1, ABCB8, ABCG2, ABHD14B, ABHD5, ABI1, ABTB2, ACAD11, ACADVL, ACBD5, ACHE, ACOT13, ACOT7, ACP3, ACR, ACRBP, ACSL5, ACSL6, ACSS2, ACTL7A, ACTRT3, ADAM10, ADAP1, ADD2, ADH5, ADI1, ADIG, ADK, ADRM1, AFAP1L1, AFMID, AGBL5, AGGF1, AGL, AGPAT3, AGPAT5, AGPS, AGTPBP1, AIF1, AIFM1, AIMP2, AIPL1, AK7, AKAP3, AKAP4, AKAP6, AKAP7, AKIP1, AKIRIN1, AKIRIN2, AKR1B1, ALAD, ALAS1, ALB, ALDH1A1, ALDH1B1, ALDH3A2, ALDH7A1, ALDOB, ALG2, ALKBH4, ALKBH6, ALOX5, ALOX5AP, ALPK2, ALPK3, ALS2, AMDHD2, AMER1, AMFR, AMIGO2, AMOTL1, ANAPC11, ANAPC13, ANAPC15, ANAPC16, ANAPC2, ANAPC4, ANAPC5, ANAPC7, ANK1, ANKRD11, ANKRD12, ANKRD2, ANKRD23, ANKRD28, ANKRD37, ANKRD55, ANKS1A, ANKS1B, ANO2, ANO7, ANXA5, AP1AR, AP3B2, AP5S1, APAF1, APBA1, APBA3, APBB2, APCS, APEH, APEX2, APLP2, APOA1, APOE, APPBP2, APPL1, APPL2, APRT, AQP1, AREL1, ARG1, ARHGAP17, ARHGAP22, ARHGAP28, ARHGAP39, ARHGEF10, ARHGEF7, ARK2C, ARK2N, ARL2, ARL3, ARL4A, ARL4D, ARL6IP4, ARMC12, ARVCF, ASB10, ASL, ASPA, ASPH, ASPM, ASPSCR1, ASRGL1, ASS1, ATAD5, ATE1, ATG16L2, ATOSB, ATPAF2, ATRAID, ATRIP, AURKAIP1, AURKC, AZIN2, B9D2, BAALC, BAG1, BAG5, BAIAP2L1, BBS4, BBS7, BCAS1, BCAS3, BCAT2, BCCIP, BCDIN3D, BCHE, BCL2L10, BCL2L12, BCL2L15, BCL7A, BDH1, BECN1, BEX4, BIRC7, BIVM, BKGD, BLMH, BLOC1S2, BLTP1, BMP2K, BNIP1, BNIP2, BNIP3L, BNIPL, BOK, BRAT1, BRMS1L, BRSK1, BTBD10, BTBD7, BTBD8, BTD, BUB1, BUB1B, C12orf71, C16orf46, C16orf78, C19orf33, C19orf47, C19orf53, C1orf174, C2CD2, C2CD4B, CABLES1, CABYR, CALB1, CALB2, CALCA, CALCOCO2, CAMK1, CAMK2N2, CAND2, CAPN10, CAPN2, CAPN7, CAPZA3, CASP14, CASP2, CASP6, CASR, CATIP, CAV2, CBR1, CBR3, CBS, CBY1, CCDC106, CCDC110, CCDC174, CCDC181, CCDC51, CCDC85B, CCDC86, CCDC89, CCDC91, CCHCR1, CCIN, CCNB1IP1, CCNDBP1, CCNF, CCNG1, CCNH, CCNJ, CCNJL, CCNK, CCNL2, CCNO, CCS, CD44, CD79B, CDC14A, CDC14C, CDC16, CDC20, CDC23, CDC25A, CDC25C, CDC26, CDC27, CDC7, CDCA4, CDCA5, CDCA7, CDCA8, CDK10, CDK14, CDK20, CDK5R1, CDKL1, CDKL2, CDKL3, CDKL5, CDKN1C, CDT1, CELSR1, CEMIP, CENPU, CEP164, CEP170, CEP20, CEP290, CEP350, CEP43, CEP57, CEP70, CEPT1, CERKL, CERT1, CFAP20DC, CFAP263, CFAP68, CFH, CFI, CFL2, CGRRF1, CHCHD1, CHEK2, CHFR, CHID1, CHP2, CHRNA4, CHTF18, CHTF8, CHURC1, CIAPIN1, CIART, CIDEA, CIDEC, CIMAP3, CIMIP2A, CIMIP2C, CINP, CIPC, CLASRP, CLCC1, CLDN19, CLEC3B, CLGN, CLIC3, CLIC4, CLINT1, CLK1, CLK2, CLK3, CLK4, CLN3, CLN6, CLNS1A, CLP1, CLSPN, CLSTN1, CMIP, CMPK1, CMPK2, CMTM2, CMTM3, CMTR1, CMTR2, CNEP1R1, CNOT10, CNOT11, CNOT12, COASY, COG3, COLEC10, COMMD5, COPE, COPS3, COPS4, COPS6, COPS7A, COPS7B, COPS8, COQ7, COTL1, COXFA4L3, CPD, CPS1, CPTP, CRABP2, CRACR2A, CRADD, CRBN, CRCP, CRHBP, CRIPTO, CRISP1, CRYAA, CRYBA1, CRYGB, CRYGC, CRYGD, CSNK2A2IP, CSPP1, CST3, CSTA, CSTPP1, CTC1, CTDNEP1, CTDP1, CTDSP1, CTDSP2, CTDSPL, CTDSPL2, CTNND2, CTSA, CTSB, CTSG, CUEDC2, CUL3, CUL4A, CUL5, CUL7, CUTC, CWC27, CXADR, CXorf49B, CYB5R2, CYTIP, DAB2, DACT1, DAG1, DARS2, DAZAP2, DBF4, DBI, DCAF17, DCAF8, DCK, DCLK3, DCLRE1B, DCP1B, DCUN1D4, DCXR, DDI2, DDIAS, DEDD, DEDD2, DEF6, DENND2B, DENND4B, DEPDC1, DEPDC5, DESI1, DET1, DFFA, DGUOK, DHCR7, DHRS4, DIP2A, DIP2B, DISC1, DLC1, DLGAP5, DLST, DMD, DMP1, DMPK, DNAAF1, DNAAF11, DNAJB11, DNAJB2, DNAJB4, DNAJB5, DNAJB6, DNAJB8, DNAJB9, DNAJC27, DNAJC7, DNASE1, DNASE1L3, DNPEP, DNPH1, DNTT, DOCK1, DOK1, DONSON, DPH1, DPH3, DPM1, DPP3, DPP8, DPPA4, DPY19L2, DSCC1, DTL, DTNBP1, DUSP14, DUSP18, DUSP21, DUSP22, DUSP23, DUSP26, DXO, DYNLL1, DYNLL2, DYNLT3, DYNLT4, DYRK2, DYRK3, EAF1, EAPP, ECI2, ECT2, EDRF1, EEF1E1, EEPD1, EFCAB6, EFNB1, EHHADH, EI24, EID3, ELL, ELL2, ELL3, ELP5, EMC2, EME1, ENG, ENOPH1, ENTPD7, EPHA6, EPM2A, EPM2AIP1, EPN1, EPN2, EPN3, EQTN, ERCC8, ERRFI1, ESD, ESPL1, ETHE1, EVC2, EVI5, EXO5, F8A3, FABP4, FABP7, FADS1, FAHD1, FAM107A, FAM110C, FAM111A, FAM120B, FAM162A, FAM169A, FAM209B, FAM220A, FAM3B, FAM50B, FAM53A, FAM76B, FANCB, FANCC, FANCE, FANCF, FANCI, FASTK, FAT1, FAT2, FBXL14, FBXL3, FBXL4, FBXO22, FBXO3, FBXO38, FBXO43, FBXO6, FBXO7, FBXO8, FCF1, FDPS, FEM1B, FERMT2, FGD2, FHIT, FIBP, FIGN, FIGNL1, FILIP1L, FKBP4, FKBP6, FKTN, FLII, FLT3, FMN1, FMN2, FMO5, FNDC8, FNIP2, FRA10AC1, FRK, FSBP, FSD1, FSTL3, FTH1, FTMT, FTO, FUNDC2, FYRD1, FZR1, G6PD, GAB3, GABRB1, GADD45GIP1, GAPDHS, GARIN2, GARIN3, GARIN4, GARRE1, GBP2, GBP4, GCH1, GCHFR, GCK, GCKR, GDAP1, GEM, GEMIN6, GEMIN7, GEMIN8, GET3, GGA1, GGH, GGN, GGNBP2, GHDC, GHRHR, GID8, GIMAP8, GINS1, GINS2, GINS3, GINS4, GIT2, GLCCI1, GLE1, GLRX, GLRX2, GLRX5, GLUL, GMNC, GNL1, GNPDA2, GNPTAB, GOLGA3, GOLGA4, GOLIM4, GORAB, GOT1, GPC6, GPRASP1, GPRASP2, GPRASP3, GPRC5B, GPRIN1, GPRIN3, GPSM2, GPX1, GRAP2, GRIK4, GRK5, GSTM3, GSTO1, GTF2H5, GTPBP10, GTPBP3, GZMA, H2AP, HACE1, HADH, HAMP, HARBI1, HAUS2, HAUS7, HAX1, HCFC1R1, HECTD2, HECTD3, HECW1, HECW2, HEMGN, HERC2, HERC4, HERC6, HEXD, HINT3, HIPK1, HIPK3, HMBS, HMGCS1, HNMT, HORMAD1, HORMAD2, HPN, HPSE, HSD11B1, HSD17B1, HSPA4, HSPA4L, HSPB2, HSPB3, HSPB6, HSPB7, HSPB8, HSPB9, HTRA2, HTT, HUS1, HUS1B, HYLS1, HYPK, ICA1L, IDE, IDH3B, IDH3G, IER3, IER5L, IFI35, IFITM3, IFRD1, IFRD2, IFT38, IGFALS, IGFBP3, IGFN1, IKBKE, IL16, IL33, ILK, INCA1, INF2, INIP, INTS1, INTS2, INTS5, INTS8, INVS, IPO11, IPO13, IPO8, IPO9, IQCB1, IQSEC1, IQSEC2, IQSEC3, IRAG2, IRAK1BP1, ISOC2, ITFG2, ITGB1BP1, IZUMO4, KANSL1L, KASH5, KATNA1, KATNB1, KATNBL1, KATNIP, KAZN, KCNH2, KCNJ11, KCTD10, KCTD13, KHK, KIAA0513, KIAA1143, KIF18A, KIF18B, KIF23, KIF2B, KIF2C, KIF4A, KIF6, KIFAP3, KLHDC10, KLHDC2, KLHL20, KLHL7, KLK1, KLK6, KPNA1, KPNA3, KPNA6, KPNA7, KRT1, KRT13, KRT14, KRT15, KRT16, KRT18, KRT4, KRT5, KRT7, KRT73, LAGE3, LANCL1, LANCL2, LAP3, LBH, LDHAL6B, LDHC, LEMD2, LENG1, LGALS12, LHPP, LIG1, LIG4, LIMK1, LIMK2, LIN52, LIN9, LONP2, LOX, LPP, LRCH4, LRGUK, LRIF1, LRRC10, LRRC41, LRRC56, LRRCC1, LTA4H, LTC4S, LYRM4, LYZL4, MAB21L1, MAB21L2, MAD2L1, MAD2L1BP, MAEA, MAF1, MAGED2, MAGOHB, MAN1A2, MAP1S, MAP2, MAPK15, MAPK4, MAPK6, MAPKAP1, MARVELD1, MASTL, MAT2B, MBD3L1, MBP, MC1R, MC4R, MCC, MCM10, MCM3AP, MCM8, MCM9, MCMBP, MDFIC, MECR, MEGF8, MEI4, MEIG1, MEMO1, METTL21C, METTL22, MFSD8, MGME1, MGRN1, MGST1, MGST2, MGST3, MICAL2, MICAL3, MID1IP1, MIDN, MIPOL1, MLF1, MLF2, MMP2, MMS22L, MND1, MNS1, MOAP1, MOB2, MOCS2, MON2, MORN3, MOSPD1, MPC2, MPLKIP, MPO, MPP4, MPV17, MRO, MRPL28, MRPL40, MRPS14, MRPS18B, MRPS26, MSRA, MSRB1, MTAP, MTCH2, MTRR, MTUS1, MUS81, MUSTN1, MUTYH, MVB12A, MVB12B, MVP, MYCBP2, MYCT1, MYG1, MYO10, MYO16, MYO1C, MYO6, MYOZ1, MYPN, NAA11, NAA20, NAA38, NACAD, NAE1, NAMPT, NARF, NAV2, NAV3, NCAPG2, NCAPH, NCAPH2, NCF2, NCKIPSD, NDEL1, NDRG1, NDUFA13, NDUFAF3, NDUFAF6, NDUFB4, NDUFB5, NDUFS2, NECAB1, NEDD8, NEDD9, NEIL1, NEK1, NEK11, NEK4, NEK7, NELFA, NELFB, NELL1, NET1, NFATC2IP, NFS1, NFU1, NGLY1, NHEJ1, NHERF2, NHLRC1, NICN1, NIPSNAP3A, NIT1, NLE1, NLRP5, NLRP6, NMNAT1, NMRAL1, NOL3, NOL4, NOL4L, NOS1AP, NOSTRIN, NPC1, NPEPPS, NPLOC4, NPTXR, NQO2, NR2C2AP, NRAP, NRBF2, NREP, NRIP2, NRM, NSMCE4A, NSMF, NT5C, NTAN1, NTAQ1, NTHL1, NUAK1, NUB1, NUBP2, NUDCD1, NUDT12, NUDT6, NUGGC, NUP107, NUP133, NUP188, NUP214, NUP35, NUP37, NUP43, NUP62, NUTM1, NXN, NXNL1, NXT1, NXT2, OAZ2, OAZ3, OCM2, ODAD2, ODAM, ODF1, OGFOD1, OGFR, OGG1, OIT3, OLR1, OMP, OR10A2, OR10A3, OR10A4, OR10A5, OR10G3, OR13J1, OR14K1, OR1F1, OR1Q1, OR2B2, OR2C1, OR2D2, OR2M5, OR3A3, OR4D6, OR4K1, OR4K14, OR4K15, OR4K2, OR51I1, OR51Q1, OR5AU1, OR5C1, OR5F1, OR5I1, OR5M9, OR6F1, OR7G1, OR7G2, OR7G3, OR8J3, OR8K1, OR9K2, ORC4, ORC5, ORC6, OSBP, OSBPL1A, OSBPL3, OSBPL6, OSBPL8, OSGEP, OSTM1, OTUB1, OTUB2, OVCA2, OXR1, P4HA2, PACRG, PAFAH1B2, PALB2, PALLD, PALM, PANK1, PARPBP, PARVA, PASK, PCBD2, PCDHA2, PCIF1, PCLO, PCM1, PDC, PDCD5, PDCD7, PDE4DIP, PDIK1L, PDLIM7, PDS5A, PDXK, PDZD2, PDZD7, PEDS1-UBE2V1, PEF1, PERM1, PEX19, PEX3, PFDN2, PFDN4, PFDN6, PGAM1, PGAM2, PGAP2, PGBDF, PGD, PGK2, PGRMC1, PHACTR1, PHACTR3, PHLDA1, PID1, PIK3R4, PIN4, PIP, PISD, PITHD1, PITPNC1, PJA1, PKIA, PKMYT1, PKP3, PLAC8, PLD4, PLEKHA1, PLEKHA2, PLEKHF1, PLEKHO1, PLIN2, PLK5, PLXNA1, PM20D2, PMCH, PNCK, PNKD, PNMA1, PNMA2, PNMA3, PNP, PNPLA7, PNRC2, POLA2, POLB, POLD2, POLD3, POLDIP2, POLE2, POLG2, POLI, POLM, POLN, POLR1D, POLR1G, POLR2F, POLR2L, POLR2M, POLR3A, POLR3C, POLR3D, POLR3E, POLR3F, POLR3G, POLR3GL, POM121, POMP, PON2, PPIH, PPIL2, PPIL3, PPL, PPM1D, PPM1E, PPM1G, PPM1J, PPM1M, PPP1R13B, PPP1R26, PPP1R7, PPP4R2, PPP6R3, PPT1, PRDX5, PRELID1, PREP, PRIMPOL, PRKAR1A, PRKX, PRM3, PRPF18, PRPF39, PRPF40B, PRR15, PRSS23, PRSS37, PRX, PSKH1, PSMA1, PSMA3, PSMA4, PSMA7, PSMA8, PSMB1, PSMB10, PSMB11, PSMB2, PSMB6, PSMB8, PSMB9, PSMC1, PSMC3, PSMC4, PSMC6, PSMD11, PSMD14, PSMD8, PSME3, PSME3IP1, PSMG1, PSMG2, PSRC1, PTGDS, PTGES, PTGES2, PTGS1, PTH1R, PTHLH, PTK6, PTOV1, PTPMT1, PTPN13, PTPN18, PTPN2, PTPN20, PTPN22, PTPRE, PVALB, PXK, PXT1, QTRT1, R3HDM4, RAB11FIP2, RAB11FIP3, RAB3IP, RABEP2, RABL6, RACGAP1, RAD1, RAD17, RAD21L1, RAD23A, RAD23B, RAD9A, RAD9B, RALGAPA1, RANBP17, RANBP3, RANBP6, RANBP9, RANGRF, RASD1, RASL10A, RASL11A, RASSF2, RB1CC1, RBM48, RCHY1, RCN2, RDH14, REEP6, RERG, RETN, RETSAT, REV1, REXO1, RFWD3, RGN, RGS10, RGS12, RGS13, RGS17, RGS20, RGS22, RGS3, RGS7, RGS7BP, RGS9, RHBDD2, RHOB, RHOC, RHPN2, RIBC2, RIMBP3, RIOK1, RIPPLY1, RIPPLY2, RIPPLY3, RIT2, RITA1, RMDN3, RNASEH2C, RNF111, RNF126, RNF130, RNF146, RNF151, RNF169, RNF180, RNF187, RNF216, RNF34, RNF38, RNF43, RNF7, RNGTT, ROGDI, ROPN1, RP9, RPAIN, RPAP1, RPAP2, RPRD1A, RRM1, RRM2, RRM2B, RSBN1, RSPH1, RSPH4A, RSPO1, RSRC1, RUFY1, RUFY2, RUSC1, RYK, S100A1, S100A13, S100A16, S100A3, S100A4, S100A5, S100A6, S100B, S100PBP, SAC3D1, SACK1G, SAMD11, SAMSN1, SAPCD2, SASH3, SAXO6, SCAMP2, SCCPDH, SCGB1A1, SCO2, SCRN1, SDR39U1, SDR9C7, SEC13, SEC14L2, SEH1L, SELP, SEPHS1, SERAC1, SERGEF, SERPINB10, SERPINB3, SERPINB9, SERTAD3, SERTAD4, SESN1, SESN2, SESN3, SH2B1, SH2D3C, SH3BGRL2, SH3BGRL3, SH3BP4, SH3D19, SH3PXD2B, SHISA5, SHQ1, SIGMAR1, SIK2, SIVA1, SKAP2, SKIC3, SKIDA1, SLAIN2, SLC10A2, SLC11A2, SLC16A3, SLC25A19, SLC25A22, SLC25A42, SLC29A2, SLC2A9, SLC30A1, SLC30A5, SLC50A1, SLC5A5, SLC67A1, SLC7A5, SLC7A6OS, SLFN5, SLX1A, SLX4, SMAGP, SMAP2, SMCR8, SMOX, SMPX, SMTN, SMTNL1, SMUG1, SNAP23, SNAPIN, SNCAIP, SNCB, SNF8, SNRK, SNRNP25, SNRNP27, SNRNP40, SNRNP48, SNTG1, SNX10, SNX15, SNX20, SNX27, SNX6, SOD3, SORBS1, SORBS3, SORT1, SPAG1, SPAG16, SPAG17, SPAG8, SPARC, SPATA13, SPATA2, SPATA22, SPATA24, SPATA3, SPATA33, SPDL1, SPDYA, SPECC1, SPEG, SPG11, SPG21, SPIDR, SPMAP2, SPMIP6, SPMIP9, SPOPL, SPR, SPRN, SPRYD4, SPTBN4, SRGAP2, SSBP2, SSBP3, SSH1, SSH3, SSNA1, SSX2IP, STAMBP, STC1, STK17B, STK24, STK35, STK38, STK39, STK40, STON2, STOX1, STPG1, STRA8, STRIP1, STUB1, STX5, STXBP4, SUGT1, SUN2, SUN3, SUN5, SVIL, SWI5, SWSAP1, SYAP1, SYCE1, SYCE1L, SYCE2, SYCE3, SYCP2, SYMPK, SYN1, SYNE1, SYNE3, SYNE4, SYNPO2L, SYTL2, SYTL4, SYVN1, TACC2, TACSTD2, TAFAZZIN, TAGLN3, TALDO1, TAMALIN, TATDN1, TATDN3, TAX1BP3, TBATA, TBC1D20, TBC1D4, TBCB, TC2N, TCEAL3, TCEAL8, TDP1, TDRP, TECR, TEKT1, TEKT2, TEKT3, TEKT4, TEKT5, TENM1, TENM2, TENM4, TESC, TESK2, TESPA1, TEX11, TEX12, TEX15, TEX35, TFPI2, TGS1, TH, THEMIS, THEMIS2, THNSL1, THRSP, TIMM13, TIMM50, TIMMDC1, TIMP3, TIPIN, TJAP1, TJP3, TKTL1, TMC6, TMC8, TMCO2, TMCO6, TMEM109, TMEM161A, TMEM176B, TMEM18, TMEM190, TMEM201, TMEM38A, TMEM43, TMEM44, TMEM53, TMEM89, TMEM8B, TMEM97, TMOD1, TMUB1, TMX1, TNFAIP1, TNIK, TNIP1, TNK2, TNMD, TNNI2, TNP1, TNP2, TOLLIP, TOMM34, TOP1MT, TOP2B, TOR1A, TOR1AIP2, TOR1B, TP53INP1, TP53INP2, TP53TG5, TPP2, TPRKB, TRAF4, TRAK1, TRAK2, TREX1, TREX2, TRH, TRIM45, TRIM63, TRIM7, TRIT1, TRMT5, TRMT6, TRMT61A, TRNP1, TRO, TRPC7, TSGA10, TSPO, TSSK2, TTBK2, TTC21B, TTC5, TTN, TUBA1A, TUBA3C, TUBB2A, TUBB2B, TUBB3, TUBB4A, TUBB6, TUBD1, TUBGCP5, TXLNG, TXN2, TXNDC2, TXNDC9, TXNIP, TXNL4A, TXNL4B, TXNRD1, TXNRD3, TYR, TYRO3, TYW1, UACA, UBA3, UBA5, UBASH3A, UBASH3B, UBD, UBE2D3, UBE2O, UBE2S, UBE2T, UBE2V2, UBE2W, UBE2Z, UBE3B, UBE3C, UBE4B, UBIAD1, UBLCP1, UBN2, UBOX5, UBQLN1, UBQLN2, UBQLN4, UBXN1, UBXN2B, UBXN4, UBXN6, UBXN7, UCHL1, UCHL3, UCKL1, UFM1, UFSP2, UGDH, UNC45A, UPRT, UQCC2, URGCP, USP1, USP11, USP15, USP18, USP19, USP2, USP25, USP26, USP28, USP31, USP37, USP39, USP4, USP44, USP47, USP48, USP8, USPL1, UTRN, UVSSA, VBP1, VEZT, VGLL4, VLDLR, VPS25, VPS36, VPS37A, VRK3, WARS1, WBP1, WBP4, WDFY1, WDFY3, WDR12, WDR13, WDR18, WDR26, WDR27, WDR4, WDR48, WDR55, WDR6, WDR62, WDTC1, WEE1, WEE2, WHR1, WIPI2, WTAP, WWC2, WWP1, XAF1, XPO4, XPO6, XPO7, XRCC4, XRRA1, YPEL1, YPEL2, YPEL3, YPEL4, ZBP1, ZFTRAF1, ZMPSTE24, ZPBP, ZPBP2
